Paper: PMC11922783
Gene lists read by software from the paper's tables and supplementary files (Rummagene). Names were converted to human gene symbols, whatever the organism studied; row order is not kept.

Column: fphar-16-1484292.nxml-TABLE_1-Unnamed_0
Genes (5): AQP1, BAX, BCL2, HTATIP2, AQP5
